Gene lists read by software from the paper's tables and supplementary files (Rummagene). Names were converted to human gene symbols, whatever the organism studied; row order is not kept.

Genes (8): ERN1 NOTCH4 HLA-DOA DLC1 ADGRE3 APC HLA-DPA1 HDAC9
Column: v1.xml-Table_3-Gene_symbol

Genes (32): MMP14 CD34 POMC TMEFF2 ABCA1 ERBB4 CALCA ERBB2 GABRB3 ITPR3 TFPI2 IGFBP3 BMP6 PITX2 HHIP FLT4 SYK TFAP2C IL12A EYA4 ALOX12 EPHA5 HOXB13 IRAK3 ASCL2 FLT1 NTRK2 CRIP1 ROR1 HOXA5 TNFRSF10C NPR2
Column: v1.xml-Table_4-Symbol

Paper: PMC2898187
